Paper: PMC7212672 (part 1 of 3)
Gene lists read by software from the paper's tables and supplementary files (Rummagene). Names were converted to human gene symbols, whatever the organism studied; row order is not kept.

Column: 13059_2020_2032_MOESM4_ESM.xlsx-PBMC-Gene_signature_associated_to_storage_time_in_PBMC_measured_by_scRNA-seq
Caption: there was a marginal global intersection (Additional file 1: Fig. S8a,c and Additional file **4**)  Additional file 4: Table 3. Gene signature associated to storage time in PBMC (measured by scRNA-seq and microarray), CLL (measured by scRNA-seq), and collagenase-dependent tissue dissociation (van den Brink)
Genes (243): ABRACL, ACAP1, ACTB, ACTG1, ACTR3, AIF1, ANAPC16, ANXA1, ANXA2, ANXA6, APMAP, APOBEC3C, APRT, ARHGDIB, ARID5A, ARL6IP5, ARPC1B, ARPC2, ARPC3, ARPC4, ARPC5, ATP5F1E, ATP5IF1, ATP5MF, ATP6V0E1, B2M, BANF1, BIN2, BLOC1S1, BRK1, BST2, C1orf162, CALM2, CAP1, CAPZB, CARD16, CCL4, CCL5, CD2, CD27, CD3D, CD3E, CD44, CD52, CD53, CD74, CFL1, CHD1, CIB1, CIRBP, CKLF, CLIC1, CLIC3, CNOT1, CORO1A, COX6B1, CREM, CRIP1, CST3, CST7, CSTB, CTSC, CTSS, CTSW, CXCR4, CYBA, DAD1, DBI, DNAJB6, DYNLL1, EDF1, EIF1, EIF1B, ELF1, EMP3, ENO1, EVL, EZR, FAM133B, FAM177A1, FCER1G, FCGR3A, FGFBP2, FGR, FKBP1A, FTH1, FTL, FYB1, G0S2, GABARAPL1, GABARAPL2, GAPDH, GIMAP4, GIMAP7, GLRX, GMFG, GNLY, GPSM3, GSTK1, GSTP1, GZMA, GZMB, GZMH, GZMK, GZMM, H1-10, H3-3B, HCST, HLA-A, HLA-C, HLA-F, HMGB2, HNRNPA2B1, HNRNPH3, HOPX, HSPA8, ICAM2, ID2, IDI1, IFITM2, IFNGR1, IL2RG, IL32, IL7R, ITGB1, ITGB2, ITM2B, JUN, JUND, KLRD1, KLRF1, KLRG1, KMT2E, LCK, LDHA, LDHB, LEPROTL1, LITAF, LSP1, LST1, LTB, LY6E, MAP3K8, MGAT4A, MICOS10, MT-CO1, MT2A, MYL12A, MYL12B, MYL6, NDUFA11, NDUFA3, NDUFAF3, NDUFB2, NDUFB7, NEDD8, NFKBIA, NKG7, NOSIP, OAZ1, OST4, OSTF1, PFN1, PIK3IP1, PIK3R1, PLAAT4, PLAC8, PLIN2, PMAIP1, POLD4, POLR2L, PPIA, PPP1CA, PRDX1, PRELID1, PRF1, PSMB10, PSMB9, PSME1, PSME2, PTPRC, PTPRCAP, PYCARD, RAB5IF, RAC2, RAP1B, RBM3, RBM39, RGS1, RIPOR2, RNF145, RNF213, S100A11, S100A4, S100A8, S100A9, SAMSN1, SARAF, SAT1, SBDS, SELENOH, SELENOK, SELL, SERF2, SH3BGRL3, SKP1, SLC2A3, SPCS2, SPN, SPOCK2, SPON2, SRGN, SRSF5, STAT4, SUMO2, SYAP1, SYTL3, TALDO1, TBC1D10C, TIMP1, TMBIM4, TMEM230, TMEM258, TMSB10, TMSB4X, TNFAIP3, TRAF3IP3, TRAPPC1, TRMT112, TSC22D3, TSPO, TSPYL2, TSTD1, TXNIP, TYROBP, UBC, UBL5, UCP2, UQCR10, UQCR11, VAMP8, ZFP36L1, ZNF331

Column: 13059_2020_2032_MOESM4_ESM.xlsx-CLL-Gene_signature_associated_to_storage_time_in_CLL_measured_by_scRNA-seq
Genes (185): ABCA6, ACTB, ACTG1, ACTR3, AIM2, ALOX5AP, ANAPC16, ANKRD11, ANKRD12, AP2S1, APOBEC3C, APOBEC3G, APOD, ARID5B, ARL6IP5, ARPC1B, ARPC5, ATP5IF1, ATP6V0E1, BACH1, BANF1, BAZ2A, BLNK, BRK1, BTG1, CALR, CCDC191, CCDC59, CCDC88A, CCNL1, CD180, CD27, CD52, CD53, CD79B, CDC42, CEMIP2, CIRBP, CIRSR, CLIC1, COMMD2, COPA, CORO1A, CSK, CSTB, CTLA4, CTSS, CXCR4, CYB561A3, CYTIP, DAD1, DBI, DDIT3, DDX3Y, DDX6, DYNC1I2, DYNLL1, EIF1, EIF1B, ELF1, EZR, FAM111B, FAM133B, FCMR, FCRL2, FCRL5, FCRLA, FGR, FTH1, G3BP2, GDI2, GGNBP2, GPATCH11, H3-3B, H4C3, HERPUD1, HLA-DQA1, HLA-DRB5, HMGB2, HSPA5, HSPA8, HVCN1, ID3, IFI16, IKZF3, IL10RA, IL2RG, IRF2, ITM2B, JUNB, JUND, KIAA0040, KLF6, KMT2E, LAPTM5, LBH, LMO4, LSM10, MDM4, MEF2C, METTL8, MRPL51, MRPS31, MS4A1, MT-ND3, NCOR2, NDUFAF3, NDUFB1, NDUFB2, NFKBIA, NOP53, NOSIP, OAZ1, OSER1, PARP1, PCDH9, PCIF1, PDE4B, PELI1, PIK3IP1, PMAIP1, POU2F2, PRDM2, PRDX1, PSMB8, PSMB9, PTPN6, RAC2, RALGPS2, RBM3, RBM38, RBM39, RIPOR2, RNASEH2B, RNF19A, RNF41, RNMT, RPS2, RSRC2, RSRP1, S100A11, SAT1, SBDS, SCIMP, SEC62, SECISBP2L, SELL, SESN3, SF1, SFPQ, SINHCAF, SIRAL2, SIT1, SKAP2, SLAMF6, SMAP2, SMCHD1, SMIM14, SOD1, SPIB, SREK1, SRSF5, ST6GAL1, STK4, STX7, SYAP1, TALDO1, TCL1A, THEMIS2, TMEM123, TMSB4X, TOMM5, TRAF3IP3, TRAPPC1, TSC22D3, TXNIP, UBC, UCP2, UQCR10, USP16, VPREB3, YPEL5, ZFP36L1, ZFP36L2, ZNF706

Column: 13059_2020_2032_MOESM4_ESM.xlsx-Baechler-Gene_signature_associated_to_storage_time_in_PBMC_measured_by_microarrays
Genes (219): AARS1, AASDHPPT, ACSL4, ACTL6A, ADM, ADORA2A, ADRB2, ALKBH1, ANAPC10, ANK3, AQR, ARL4A, ARMC8, ASCC3, ASF1A, ATP6V1C1, BCL11A, BRCA1, BRD8, BRWD1, CALR, CAND1, CASP10, CASP3, CBY1, CCR2, CCR6, CD28, CD59, CD83, CDC42, CDKN1A, CENPC, CHERP, CKAP5, CLIC5, CLN5, COPB2, CPOX, CRTAM, CRYBG1, CRYZ, CSTF2T, CTRL, CX3CR1, CXCR3, CYB5B, DCLRE1A, DGCR2, DNAJC24, DPY19L4, DUSP2, EIF1, EMC2, ENPP4, ETFDH, FADD, FAM171A1, FAM50B, FASLG, FEN1, FKTN, FOSB, FPGT, FPR2, FUS, GADD45B, GART, GBP1, GCA, GEMIN2, GLMN, GLS, GOT1, GPKOW, GPLD1, GPR171, GTF2E1, H1-4, HERC3, HERC4, HIBCH, HINFP, HMGCR, HNRNPF, HOXB2, HPS5, HSPA1A, HSPA1B, HSPA1L, ID1, IFNAR2, IL16, IL18RAP, INSIG2, IQSEC1, IVD, JUN, JUNB, KDM4A, KDM4C, KDM6A, KEAP1, KIFBP, KLF10, LARS2, LDLRAD4, LEPROTL1, LFNG, LIG4, LIN37, LPIN2, LRIG1, LRRN3, LZTR1, MAF, MAP3K4, MAPRE2, METTL13, METTL3, MFAP1, MFAP3, MICA, MINPP1, MON2, MTHFS, NAT1, NCBP1, NCOR2, NFE2L1, NFIL3, NFKBIA, NIPA2, NIT1, NLRP3, NOAZFP, NR4A2, NUP133, NUP160, NUP42, NUP98, PEX3, PHLDA2, PIK3R4, PLK2, PNP, PPP1R15A, PREPL, PTPN13, PTX3, PUM3, RANBP9, RARS1, RBBP5, RBM12, RBM4B, RECK, RFC1, RIOX2, RLIG1, RLN2, RRAS2, RSBN1, RUNX1, S1PR1, SEC23B, SEC23IP, SEC62, SETX, SH2D1A, SIT1, SLA, SLC25A12, SMAD4, SNX1, SPART, SRP54, STK17A, STK38L, STK39, STX7, SZT2, TAF4, TARP, TBC1D31, TBC1D4, TERF1, TFCP2, THOC1, TMEM186, TMEM268, TMEM63A, TNFAIP1, TNFAIP3, TNFRSF17, TNFRSF1A, TNIK, TOP1, TRAT1, TRIM32, UBR5, UMPS, USO1, UST, UTP14C, VEGFA, VPS4B, XRCC4, ZC3H13, ZEB1, ZNF175, ZNF189, ZNF200, ZNF217, ZNF230, ZNF267, ZNF443, ZNF609, ZSCAN9

Column: 13059_2020_2032_MOESM4_ESM.xlsx-van_den_Brink-Gene_signature_associated_to_collagenase_treatment_in_mouse_satellite_cells
Genes (27): ATF3, BTG2, CEBPB, CEBPD, DNAJB1, DUSP1, EGR1, FOS, FOSB, HSP90AB1, HSPA1A, HSPA1B, HSPA8, HSPB1, HSPH1, ID3, IER2, JUN, JUNB, JUND, MT1M, NFKBIA, NR4A1, PPP1R15A, SOCS3, UBC, ZFP36

Column: 13059_2020_2032_MOESM6_ESM.xlsx-Cytotoxic-Differentially_expressed_genes_in_cultured_cytotoxic_CD8_T-cells_and_NK_cells_activated_with_anti-CD3_antibody
Caption: in blood and inter-individual variation in CLL patients. However, owing to the Simpson’s paradox [1**6**]  Additional file 6: Table 5. Differentially expressed genes in cultured CD4+ T-cells, cytotoxic cells and B-cells activated with anti-CD3 antibody
Genes (1915): AAK1, AATF, ABCE1, ABCF1, ABHD17A, ABRACL, ACAA2, ACADM, ACAP2, ACAT2, ACOT13, ACP1, ACTB, ACTG1, ACTN4, ACTR2, ACTR3, ADAM8, ADAR, ADD3, ADGRG1, AFF4, AGO2, AGTRAP, AHNAK, AHSA1, AIMP1, AIP, AK2, AK6, AKNA, AKR1A1, ALG5, ALKBH7, ALOX5AP, AMD1, ANAPC11, ANAPC16, ANAPC5, ANKRD12, ANP32A, ANP32E, ANXA2, ANXA2R, ANXA6, ANXA7, AP2B1, AP2M1, AP2S1, APBB1IP, API5, APLP2, APMAP, APOBEC3C, APOBEC3G, APOL2, APOL6, APRT, ARCN1, AREG, ARF1, ARF4, ARF5, ARFGAP3, ARGLU1, ARHGAP26, ARHGAP30, ARHGAP4, ARHGAP45, ARHGAP9, ARHGEF1, ARHGEF3, ARID1B, ARID4B, ARID5B, ARIH2, ARL1, ARL14EP, ARL2, ARL4A, ARL4C, ARL6IP4, ARL6IP5, ARLN, ARMCX3, ARPC1B, ARPC2, ARPC3, ARPC4, ARPC5, ARPC5L, ARPP19, ARRB2, ARRDC3, ASAH1, ASNSD1, ATF4, ATF7IP, ATF7IP2, ATG2A, ATM, ATOX1, ATP1B3, ATP2B1, ATP5F1A, ATP5F1B, ATP5F1C, ATP5F1D, ATP5F1E, ATP5IF1, ATP5MC1, ATP5MC2, ATP5MC3, ATP5ME, ATP5MF, ATP5MG, ATP5MJ, ATP5MK, ATP5PB, ATP5PD, ATP5PF, ATP5PO, ATP6AP2, ATP6V0B, ATP6V0D1, ATP6V0E1, ATP6V1E1, ATP6V1F, AUP1, AURKAIP1, B2M, B4GALT1, BABAM1, BANF1, BATF, BAZ1B, BBLN, BCAP29, BCL11B, BCL2, BCL2A1, BCL2L1, BCLAF1, BEX4, BHLHE40, BID, BIN1, BIN2, BIRC2, BIRC3, BLOC1S1, BMS1, BNIP2, BOD1L1, BOLA3, BPGM, BRIX1, BRK1, BRMS1, BST2, BTF3, BTG1, BTG2, BUB3, BUD23, BUD31, BZW1, C11orf58, C12orf57, C12orf75, C14orf119, C15orf40, C16orf54, C19orf53, C1orf21, C1orf56, CACYBP, CALCOCO2, CALM1, CALM2, CALR, CAMLG, CANX, CAP1, CAPZA1, CAPZA2, CARHSP1, CARS1, CASP3, CASP8, CAST, CBLB, CBX3, CBX5, CBX6, CCDC107, CCDC124, CCDC167, CCDC69, CCDC85B, CCDC88C, CCDC90B, CCL3, CCL3L1, CCL4, CCL4L2, CCL5, CCM2, CCNC, CCND2, CCND3, CCNH, CCNI, CCNL1, CCNT1, CCR1, CCR7, CCT2, CCT3, CCT4, CCT5, CCT6A, CCT7, CCT8, CD160, CD164, CD2, CD226, CD247, CD2BP2, CD300A, CD320, CD37, CD38, CD3E, CD3G, CD44, CD48, CD52, CD53, CD55, CD58, CD63, CD69, CD74, CD82, CD8A, CD8B, CD96, CD99, CDC123, CDC26, CDC37, CDC42, CDK2AP2, CDK4, CDK6, CDKN1B, CDKN2D, CEMIP2, CENPC, CENPX, CEP57, CEP78, CFL1, CFLAR, CHCHD1, CHCHD2, CHD1, CHD2, CHMP1B, CHMP2A, CHMP4A, CHMP5, CHORDC1, CHST12, CHTOP, CHURC1, CIAO2B, CIB1, CIRSR, CISD1, CISD2, CISD3, CISH, CKLF, CKS1B, CLDND1, CLEC2B, CLEC2D, CLIC1, CLIC3, CLK1, CLNS1A, CLTC, CMC1, CMSS1, CNBP, CNIH4, CNOT1, CNOT6L, CNPY2, CNPY3, COA1, COA3, COA4, COA6, COG3, COMMD1, COMMD3, COMMD7, COMMD8, COPB1, COPB2, COPE, COPS3, COPS4, COPS5, COPS9, COPZ1, COQ10B, COQ7, CORO1A, CORO7, COX17, COX20, COX4I1, COX5A, COX6A1, COX6B1, COX6C, COX7A2, COX7B, COX7C, COX8A, COXFA4, CPNE3, CRBN, CREB1, CREBRF, CREM, CRIP1, CRYBG1, CSK, CSNK1D, CSNK2A1, CSNK2B, CSRNP1, CST7, CSTB, CTBP1, CTDSP1, CTNNBL1, CTSC, CTSD, CTSS, CUL3, CUTA, CWC15, CXCR4, CYB5A, CYB5B, CYBA, CYCS, CYLD, CYTH1, CYTIP, DAD1, DAP3, DARS1, DAXX, DAZAP2, DBF4, DBI, DBNL, DCAF13, DCAF7, DCTN2, DCTPP1, DCXR, DDB2, DDIT3, DDIT4, DDRGK1, DDT, DDX1, DDX18, DDX21, DDX23, DDX39A, DDX3X, DDX46, DDX5, DDX50, DDX6, DDX60, DECR1, DENND10, DERL1, DERL2, DGCR6L, DGKD, DGKZ, DGUOK, DHX15, DIP2A, DKC1, DNAJA1, DNAJA2, DNAJB1, DNAJC15, DNAJC19, DNAJC2, DNAJC7, DNAJC8, DNAJC9, DOCK8, DOK2, DPH3, DPM1, DPM2, DPP7, DPY30, DRAP1, DSTN, DTX3L, DUSP1, DUSP2, DUSP4, DYNC1H1, DYNC1I2, DYNLL1, DYNLRB1, DYNLT1, EBNA1BP2, EBP, ECH1, ECHDC1, ECHS1, EDF1, EEF1A1, EEF1B2, EEF1D, EEF1E1, EEF2, EFHD2, EHD1, EIF1, EIF1AX, EIF2AK2, EIF2S1, EIF2S2, EIF3A, EIF3F, EIF3G, EIF3I, EIF3K, EIF3L, EIF3M, EIF4A2, EIF4B, EIF4E, EIF4E2, EIF4G1, EIF4G2, EIF5, EIF5B, EIF6, ELF1, ELF2, ELOB, ELOC, EMB, EMC10, EMC6, EMD, EMG1, EML4, EMP3, ENO1, ENSA, ENY2, EOMES, EPB41, EPC1, EPRS1, EPSTI1, ERBIN, ERCC1, ERG28, ERGIC2, ERH, ERP44, ESD, ESF1, ETFA, ETFB, ETS1, EVI2A, EVI2B, EWSR1, EXOSC1, EXOSC7, EXOSC8, EXOSC9, EZR, FAAP20, FABP5, FAM107B, FAM162A, FASLG, FAU, FBXW5, FCER1G, FCGR3A, FCMR, FCRL6, FDPS, FEN1, FGFBP2, FGR, FIBP, FIS1, FKBP2, FKBP3, FKBP8, FLNA, FLOT1, FNBP4, FNIP1, FOS, FOSB, FOSL2, FOXN3, FRG1, FRMD4B, FSAF1, FTH1, FTL, FUBP1, FUOM, FURIN, FYB1, G3BP1, G3BP2, GAB3, GABARAPL1, GABARAPL2, GAPDH, GBP1, GBP2, GBP4, GBP5, GCHFR, GDI2, GET3, GFUS, GGCT, GGNBP2, GHITM, GIMAP4, GIMAP7, GK5, GLIPR2, GLO1, GLRX3, GLTP, GMFG, GNAI3, GNB2, GNG5, GNL2, GNL3, GNLY, GOLT1B, GOSR1, GPATCH2L, GPATCH4, GPATCH8, GPI, GPN3, GPR171, GPSM3, GRAP2, GRIPAP1, GRK2, GRPEL1, GSTO1, GSTP1, GTF2A2, GTF2H5, GTF3A, GTF3C1, GTF3C6, GTPBP4, GTPBP8, GUK1, GYG1, GYPC, GZMA, GZMB, GZMH, GZMK, GZMM, H1-10, H1-2, H1-4, H2AC20, H2AJ, H2AZ1, H2AZ2, H3-3A, H3-3B, HADHA, HAPSTR1, HARS1, HAT1, HAVCR2, HAX1, HBP1, HCST, HDAC1, HDLBP, HECTD1, HELZ, HERC1, HERPUD1, HEXA, HEXIM1, HIF1A, HIGD1A, HIKESHI, HINT1, HIPK1, HIPK2, HLA-A, HLA-B, HLA-C, HLA-DPB1, HLA-E, HLA-F, HMGB1, HMGB2, HMGN1, HMGN2, HNRNPA0, HNRNPA1, HNRNPA2B1, HNRNPA3, HNRNPAB, HNRNPC, HNRNPDL, HNRNPF, HNRNPH1, HNRNPK, HNRNPL, HNRNPR, HNRNPUL1, HOPX, HP1BP3, HPF1, HSBP1, HSD17B10, HSD17B11, HSH2D, HSP90AA1, HSP90AB1, HSP90B1, HSPA5, HSPA8, HSPD1, HSPE1, HSPH1, HTATSF1, HUWE1, IAH1, IARS1, ICAM3, ID2, IDS, IER2, IER3IP1, IER5, IFI16, IFI35, IFI44, IFI44L, IFI6, IFIT1, IFIT3, IFITM1, IFITM2, IFITM3, IFNG, IFNGR1, IFRD1, IFT20, IFT25, IGBP1, IK, IKZF3, IL10RA, IL2RA, IL2RB, IL2RG, IL32, IL4R, IL7R, ILF2, ILK, IMMT, IMPDH2, INPP5D, INTS11, IRF1, IRF2, IRF2BP2, IRF4, IRF9, ISCA1, ISCU, ISG15, ISG20, ITGA4, ITGAE, ITGAL, ITGAM, ITGB1, ITGB2, ITM2A, ITM2B, IVNS1ABP, IWS1, JAK1, JAK3, JAML, JMJD1C, JOSD1, JPT1, JTB, JUN, JUNB, JUND, KARS1, KAT6B, KCNAB2, KDELR1, KDM2A, KGD4, KIF2A, KIN, KLF2, KLF3, KLF6, KLHDC4, KLRB1, KLRC1, KLRC2, KLRD1, KLRF1, KLRG1, KPNA2, KPNB1, KRT10, KRTCAP2, LAG3, LAMTOR2, LAMTOR4, LAMTOR5, LAP3, LAPTM5, LARP1, LARP7, LARS1, LAT2, LBH, LBR, LCP1, LCP2, LDHA, LDHB, LENG8, LEO1, LEPROTL1, LGALS1, LGALS3, LIMA1, LITAF, LLPH, LMAN1, LMAN2, LMO4, LPIN2, LPP, LPXN, LRRFIP1, LSM1, LSM10, LSM14A, LSM2, LSM3, LSM4, LSM5, LSM6, LSM7, LSP1, LTA, LTAP1, LTB, LTV1, LUC7L3, LUZP1, LY6E, LYAR, LYPLA2, LYRM2, LYST, LYZ, MAD1L1, MAF, MAFF, MAGED2, MAGOH, MAGOHB, MAP1LC3B, MAP2K2, MAP3K8, MAP4, MAPK1, MAPK1IP1L, MAPRE2, MARCHF6, MAT2A, MATK, MAX, MAZ, MBP, MBTPS1, MCL1, MCM3, MCM5, MCM6, MCM7, MCRIP1, MCTS1, MDH1, MEA1, MED10, MED11, MED30, MED4, MED8, MESD, METAP2, METRNL, METTL5, MFAP1, MFF, MGAT4A, MGST3, MICOS10, MICOS13, MIDN, MIER1, MIF, MIS18BP1, MITD1, MLLT6, MMADHC, MNAT1, MOB1A, MOB2, MORF4L2, MPC2, MPHOSPH10, MPHOSPH8, MRPL10, MRPL13, MRPL14, MRPL15, MRPL17, MRPL18, MRPL20, MRPL21, MRPL22, MRPL27, MRPL28, MRPL3, MRPL32, MRPL33, MRPL34, MRPL36, MRPL40, MRPL41, MRPL42, MRPL47, MRPL50, MRPL51, MRPL52, MRPL57, MRPL9, MRPS10, MRPS11, MRPS12, MRPS14, MRPS16, MRPS18B, MRPS18C, MRPS21, MRPS23, MRPS31, MRPS33, MRPS35, MRPS6, MRPS7, MRPS9, MRTO4, MSN, MT-ATP6, MT-ATP8, MT-CO1, MT-CO2, MT-CO3, MT-CYB, MT-ND1, MT-ND2, MT-ND3, MT-ND4, MT-ND4L, MT-ND5, MT-ND6, MT1X, MT2A, MTCH1, MTCH2, MTHFD2, MTIF3, MTLN, MTPN, MTRFR, MTX1, MVD, MVP, MX1, MX2, MXD4, MYADM, MYBL1, MYDGF, MYG1, MYL12A, MYL12B, MYL6, MYLIP, MYO1F, MYO1G, MYOM2, MZT2A, MZT2B, N4BP1, N4BP2L1, N4BP2L2, NAA15, NAA20, NABP1, NACA, NAE1, NAMPT, NANS, NAP1L1, NAP1L4, NARF, NARS1, NASP, NBN, NCBP2, NCOA3, NCR3, NDFIP1, NDFIP2, NDUFA1, NDUFA11, NDUFA12, NDUFA2, NDUFA3, NDUFA6, NDUFA8, NDUFA9, NDUFAB1, NDUFAF2, NDUFB1, NDUFB10, NDUFB2, NDUFB3, NDUFB4, NDUFB5, NDUFB6, NDUFB7, NDUFB8, NDUFC1, NDUFC2, NDUFS2, NDUFS3, NDUFS5, NDUFS7, NDUFS8, NDUFV1, NDUFV2, NDUFV3, NECAP1, NECAP2, NEDD8, NEU1, NFATC2, NFKB1, NFKB2, NFKBIA, NFKBIB, NFKBIZ, NHP2, NIBAN1, NIFK, NIP7, NIT2, NKG7, NKTR, NME1, NME3, NMI, NMT1, NOC2L, NOC3L, NOL7, NOL8, NOLC1, NOP10, NOP53, NOP56, NOP58, NOSIP, NPM1, NR1H2, NR4A2, NRBF2, NRDC, NSFL1C, NSMCE1, NSRP1, NTMT1, NUBP2, NUCKS1, NUCLEOLIN, NUDC, NUDCD2, NUDT1, NUDT5, NUTF2, NXT1, OAS1, OAS2, OASL, OAZ1, OCIAD1, OCIAD2, ODF2L, OFD1, OGA, OLA1, OPTN, ORMDL2, OSBPL8, OSER1, OST4, OSTC, OXNAD1, P2RY8, PA2G4, PABPC1, PACS1, PAFAH1B1, PAICS, PAIP2, PAK1IP1, PAK2, PAPOLA, PARK7, PARP14, PARP8, PARP9, PAXX, PBDC1, PBXIP1, PCBP1, PCBP2, PCF11, PCIF1, PCM1, PCMT1, PCMTD1, PCNA, PDAP1, PDCD10, PDCD4, PDCD5, PDCD6, PDE4D, PDHA1, PDHB, PDIA6, PEBP1, PEF1, PER1, PEX2, PFDN2, PFDN5, PFDN6, PFKP, PFN1, PGAM1, PGK1, PHAX, PHB1, PHB2, PHF20, PHF3, PHF6, PHPT1, PIK3IP1, PIK3R1, PIM1, PIN1, PIN4, PIP4K2A, PITPNB, PKM, PKN1, PLAC8, PLCG2, PLEKHA2, PLEKHJ1, PLGRKT, PLP2, PLSCR1, PMAIP1, PMF1, PMVK, PNN, PNO1, PNP, PNPLA8, PNPT1, PNRC1, POLD2, POLE3, POLE4, POLR1H, POLR2A, POLR2E, POLR2F, POLR2H, POLR2I, POLR2J, POLR2K, POLR2L, POLR3K, POMP, POP4, POP5, PPA1, PPBP, PPDPF, PPIA, PPIB, PPID, PPIE, PPIG, PPIH, PPM1G, PPM1K, PPP1CA, PPP1R10, PPP1R11, PPP1R12A, PPP1R14B, PPP1R15A, PPP1R15B, PPP1R18, PPP1R2, PPP2R3C, PPP2R5C, PPP4R2, PPP4R3A, PRDM1, PRDM2, PRDX1, PRDX2, PRDX3, PRDX4, PRDX5, PRDX6, PREX1, PRF1, PRKACB, PRKAR1A, PRKCB, PRKCH, PRKCQ, PRKX, PRMT1, PRMT2, PRPF31, PRPF38A, PRPF40A, PRPF6, PRR13, PRRC2C, PRSS23, PSAP, PSENEN, PSMA1, PSMA2, PSMA3, PSMA4, PSMA5, PSMA7, PSMB1, PSMB2, PSMB3, PSMB4, PSMB5, PSMB6, PSMB7, PSMB8, PSMB9, PSMC1, PSMC2, PSMC3, PSMC4, PSMC5, PSMC6, PSMD1, PSMD11, PSMD12, PSMD13, PSMD14, PSMD2, PSMD4, PSMD7, PSME1, PSME2, PSME4, PSMG2, PSTPIP1, PTGER4, PTGES3, PTK2B, PTMA, PTMS, PTP4A1, PTPN12, PTPN4, PTPN6, PTPN7, PTPRA, PTPRC, PTRHD1, PTS, PUM3, PUS7L, PWP1, PXN, PYCARD, PYURF, RAB14, RAB1A, RAB27A, RAB29, RAB2A, RAB8A, RAC2, RACK1, RAD21, RAD23A, RALY, RAN, RAP1A, RAP1B, RAP2B, RARS1, RASA3, RASGRP2, RASSF1, RB1CC1, RBBP4, RBCK1, RBIS, RBL2, RBM25, RBM28, RBM3, RBM33, RBM38, RBM39, RBM4, RBM8A, RBMX2, RBPJ, RBX1, RECQL, REEP5, REL, RER1, REX1BD, REXO2, RFC2, RGS1, RGS10, RGS16, RGS19, RGS2, RHOA, RICTOR, RIF1, RIOK1, RIPOR2, RNASEH1, RNASEH2C, RNF114, RNF115, RNF125, RNF126, RNF166, RNF168, RNF181, RNF213, RNF7, RNH1, RNMT, RNPEPL1, ROMO1, RORA, RPA2, RPA3, RPAP2, RPF2, RPL10, RPL10A, RPL11, RPL12, RPL13, RPL13A, RPL14, RPL15, RPL17, RPL18, RPL18A, RPL19, RPL21, RPL22, RPL23, RPL23A, RPL24, RPL26, RPL26L1, RPL27, RPL27A, RPL28, RPL29, RPL3, RPL32, RPL35, RPL35A, RPL36, RPL36A, RPL36AL, RPL37A, RPL39, RPL41, RPL5, RPL6, RPL7, RPL7A, RPL7L1, RPL8, RPL9, RPLP0, RPLP1, RPLP2, RPN2, RPS11, RPS12, RPS13, RPS14, RPS15, RPS15A, RPS16, RPS18, RPS19, RPS19BP1, RPS2, RPS20, RPS21, RPS23, RPS24, RPS25, RPS26, RPS27A, RPS27L, RPS28, RPS29, RPS3, RPS3A, RPS4X, RPS4Y1, RPS5, RPS6, RPS6KB2, RPS7, RPS8, RPS9, RPSA, RRP15, RRP7A, RSAD2, RSBN1, RSBN1L, RSF1, RSL1D1, RSRC1, RSRP1, RTCB, RTF1, RTF2, RTN4, RTRAF, RUNX3, RUVBL1, S100A10, S100A11, S100A4, S100A9, S1PR4, S1PR5, SAFB2, SAMD3, SAMD9, SAMD9L, SAMHD1, SAMSN1, SAP18, SAR1B, SARAF, SAT1, SATB1, SBDS, SBNO1, SCAF11, SCAMP2, SCAND1, SCLT1, SCP2, SDAD1, SDF2, SDF2L1, SDHA, SDHAF2, SDHB, SDHC, SDHD, SEC11A, SEC11C, SEC13, SEC22B, SEC31A, SEC61A1, SEC61B, SEC61G, SEC62, SELENOF, SELENOH, SELENOK, SELENOT, SELENOW, SELL, SELPLG, SEM1, SEMA4D, SEPTIN1, SEPTIN7, SEPTIN9, SERBP1, SERF2, SERINC1, SERP1, SERPINB1, SERTAD1, SERTAD3, SET, SETX, SF1, SF3A3, SF3B2, SF3B3, SF3B5, SF3B6, SFSWAP, SFT2D1, SFXN1, SH2D2A, SH3BGRL, SH3BGRL3, SHMT2, SIGIRR, SINHCAF, SIPA1, SIRT2, SKAP1, SKIL, SKP1, SLA, SLAMF7, SLC1A5, SLC20A1, SLC25A3, SLC25A36, SLC25A5, SLC2A3, SLC38A2, SLC39A1, SLC44A2, SLC5A3, SLC75A1, SLC7A5, SLFN5, SLIRP, SMAP1, SMAP2, SMARCA2, SMC1A, SMC2, SMC3, SMCHD1, SMDT1, SMIM12, SMIM15, SMIM7, SNAPC5, SND1, SNF8, SNRK, SNRNP25, SNRNP35, SNRNP40, SNRPA1, SNRPB, SNRPB2, SNRPC, SNRPD1, SNRPD2, SNRPD3, SNRPE, SNRPF, SNRPG, SNRPN, SNU13, SNW1, SNX10, SNX3, SNX6, SOCS1, SOD1, SON, SORL1, SP100, SP110, SP140, SP3, SPAG7, SPCS1, SPCS2, SPCS3, SPEN, SPOCK2, SPON2, SPOP, SPPL2A, SPSB3, SQOR, SRA1, SREK1, SRFBP1, SRGN, SRI, SRP14, SRP19, SRP54, SRP72, SRP9, SRPK1, SRPK2, SRPRA, SRPRB, SRRM2, SRSF10, SRSF11, SRSF2, SRSF3, SRSF6, SRSF9, SS18L2, SSB, SSBP1, SSH2, SSNA1, SSR1, SSR2, SSR3, SSR4, SSRP1, ST8SIA4, STAG2, STAT1, STAT2, STAT4, STIP1, STK10, STK17B, STOM, STOML2, STRAP, STX4, SUB1, SUCLG1, SUGT1, SUMO1, SUMO2, SUMO3, SUN2, SUPT16H, SUPT6H, SURF4, SYAP1, SYF2, SYNCRIP, SYNE1, SYNRG, SYTL1, SZRD1, TAF10, TAF12, TAF15, TAF1D, TALDO1, TANK, TAOK3, TAP1, TAP2, TAPBP, TARS1, TAX1BP1, TBC1D10C, TBCA, TBCB, TBCC, TBL1XR1, TC2N, TCEA1, TCF7, TCP1, TDG, TENT4B, TENT5C, TERF2IP, TFAM, TFDP2, TGFB1, TGFBR3, TGS1, THOC2, THOC7, THRAP3, THUMPD1, THYN1, TIGIT, TIMM10, TIMM13, TIMM17B, TIMM8B, TIMM9, TIPARP, TIPRL, TLE4, TLE5, TM2D1, TMA16, TMA7, TMBIM4, TMBIM6, TMC6, TMC8, TMCO1, TMED10, TMED2, TMED4, TMED9, TMEM109, TMEM126A, TMEM126B, TMEM141, TMEM147, TMEM14B, TMEM167A, TMEM170A, TMEM18, TMEM205, TMEM208, TMEM219, TMEM230, TMEM258, TMEM50A, TMEM59, TMEM9B, TMIGD2, TMSB10, TMSB4X, TMX1, TMX4, TNF, TNFAIP3, TNFAIP8, TNFRSF14, TNFRSF9, TNFSF10, TNFSF14, TNIP1, TNRC6B, TOB1, TOMM20, TOMM22, TOPORS, TPI1, TPM3, TPM4, TPRKB, TPST2, TPT1, TRA2A, TRA2B, TRABD, TRAF1, TRAM1, TRAPPC1, TRAPPC2L, TRAPPC4, TRAPPC6A, TRIM22, TRIM28, TRIM38, TRIM56, TRIP11, TRIP12, TRIR, TRMT10C, TRMT112, TRNAU1AP, TSC22D3, TSC22D4, TSEN54, TSG101, TSLIG1, TSPAN32, TSPO, TSPYL1, TSPYL2, TTC1, TTC3, TTC38, TTF1, TUBA1A, TUBA1B, TUBA1C, TUBB, TUBB4B, TUFM, TUT4, TWF2, TXK, TXLNA, TXN, TXN2, TXNDC17, TXNDC9, TXNIP, TXNL1, TYMP, TYW3, U2SURP, UBA52, UBALD2, UBB, UBC, UBE2A, UBE2B, UBE2D2, UBE2L3, UBE2L6, UBE2N, UBE2V2, UBE2Z, UBL5, UBXN4, UCHL5, UCP2, UFD1, UFL1, UFM1, UGP2, UHMK1, UPF3A, UQCC2, UQCC3, UQCR10, UQCR11, UQCRC2, UQCRFS1, UQCRH, UQCRQ, USP36, USP8, UTP11, UTP3, UTP6, UTRN, VAMP2, VAMP5, VAMP8, VAPA, VBP1, VCP, VDAC1, VDAC3, VIM, VMP1, VPS25, VPS28, VPS29, VPS35, VPS36, VPS37B, VSIR, WARS1, WASF2, WBP4, WDR1, WDR26, WDR43, WDR46, WDR74, WDR83OS, XAF1, XCL1, XCL2, XIAP, XPO1, XRCC5, XRCC6, XRN1, XRN2, YARS1, YES1, YIPF5, YME1L1, YPEL3, YPEL5, YTHDC1, YWHAB, YWHAE, YWHAQ, ZAP70, ZBED2, ZBP1, ZBTB1, ZBTB7A, ZC3H13, ZC3H15, ZC3HAV1, ZCCHC17, ZCRB1, ZDHHC12, ZEB2, ZFAND2A, ZFAND2B, ZFAND5, ZFP36, ZFP36L1, ZFP36L2, ZFR, ZKSCAN1, ZMAT2, ZNF207, ZNF22, ZNF267, ZNF326, ZNF331, ZNF394, ZNF428, ZNF622, ZNF75A, ZNFX1, ZNHIT1, ZNHIT3, ZNHIT6, ZNRD2, ZRANB2, ZYX

Column: 13059_2020_2032_MOESM2_ESM.xlsx-PBMC-Differentially_expressed_genes_in_prolonged_2_h_storage_of_PBMC_samples
Caption: and correct the bias. Therefore, we conducted a differential expression analysis between affected (> **2**)  Additional file 2: Table 1. Differentially expressed genes in prolonged (> 2 h) storage of PBMC, CLL, T-cells, NK, monocytes and B-cells
Genes (1160): ABHD14B, ABHD17A, ABI3, ABRACL, ACADVL, ACAP1, ACTB, ACTG1, ACTR2, ACTR3, ADD3, ADH5, AIP, AKR1A1, AKR1B1, ALDOA, ALOX5AP, ANAPC11, ANAPC16, ANAPC5, ANKRD11, ANKRD44, ANTKMT, ANXA1, ANXA11, ANXA2, ANXA2R, ANXA5, ANXA6, AP1S2, AP2M1, AP2S1, APBB1IP, APMAP, APOBEC3C, APOBEC3G, APRT, ARGLU1, ARHGAP15, ARHGAP30, ARHGAP45, ARHGAP9, ARHGDIB, ARHGEF1, ARID4A, ARID5A, ARID5B, ARL5A, ARL6IP4, ARL6IP5, ARLN, ARPC1B, ARPC2, ARPC3, ARPC4, ARPC5, ARRB2, ATF7IP2, ATG2A, ATM, ATOX1, ATP1A1, ATP1B3, ATP2B1, ATP5F1A, ATP5F1B, ATP5F1C, ATP5F1D, ATP5F1E, ATP5IF1, ATP5MC1, ATP5MC2, ATP5MC3, ATP5ME, ATP5MF, ATP5MG, ATP5MK, ATP5PB, ATP5PD, ATP5PF, ATP6V0E1, ATP6V1E1, ATP6V1F, ATRAID, ATRX, AURKAIP1, B2M, B4GALT1, BAG1, BANF1, BAX, BAZ2A, BBLN, BCAP31, BCAS2, BEX4, BHLHE40, BIN1, BIN2, BIRC2, BLOC1S1, BNIP2, BRK1, BSG, BST2, BTF3, BTG1, BTG3, BTN3A2, BZW1, C11orf58, C12orf57, C12orf75, C16orf54, C1QBP, C1orf162, C1orf56, CALM1, CALM2, CALM3, CALR, CAMLG, CANX, CAP1, CAPN2, CAPZA1, CAPZA2, CAPZB, CARD16, CARD19, CARD8, CASP1, CCDC107, CCDC59, CCDC85B, CCL4, CCL5, CCND3, CCNDBP1, CCNH, CCNL1, CCR7, CCSER2, CCT3, CCT4, CCT5, CCT6A, CCT7, CCT8, CD164, CD2, CD247, CD27, CD300A, CD37, CD3D, CD3E, CD3G, CD44, CD47, CD48, CD52, CD53, CD55, CD6, CD63, CD7, CD74, CD8B, CD99, CDC26, CDC37, CDC42, CDC42SE1, CDC42SE2, CDK11A, CDK2AP2, CEBPZ, CFL1, CFLAR, CHCHD10, CHD1, CHD2, CHLSN, CHMP2A, CHMP4A, CHMP5, CHST12, CHURC1, CIAO2A, CIB1, CIRBP, CIRSR, CISD3, CKLF, CLDND1, CLEC2B, CLEC2D, CLIC1, CLIC3, CLK1, CLNS1A, CLTA, CLTB, CMC1, CMTM7, CNOT1, CNOT6L, CNPY2, CNPY3, COMMD2, COMMD3, COMMD6, COMMD7, COMMD8, COPE, COPS6, COPS9, COPZ1, CORO1A, CORO1B, COX14, COX16, COX17, COX4I1, COX5A, COX5B, COX6A1, COX6B1, COX6C, COX7A2L, COX7C, COX8A, CPNE1, CREM, CRIP1, CSK, CSNK1D, CSNK2B, CST7, CSTB, CTDSP1, CTSA, CTSC, CTSD, CTSS, CTSW, CUTA, CXCR4, CYBA, CYBC1, CYC1, CYLD, CYRIB, DAD1, DAP3, DBI, DBNL, DCK, DCTN3, DCTN6, DDIT3, DDOST, DDT, DDX17, DDX18, DDX24, DDX46, DDX5, DDX6, DECR1, DEF6, DEK, DENND2D, DGCR6L, DGKZ, DGUOK, DHRS3, DHRS7, DHX36, DMAC1, DNAJB1, DNAJB6, DNAJB9, DNAJC19, DNAJC8, DOCK8, DOK2, DPM3, DPY30, DRAP1, DSTN, DUT, DYNLL1, DYNLRB1, DYNLT1, EAPP, ECH1, EDF1, EEF1A1, EEF1D, EFHD2, EID1, EIF1, EIF1B, EIF2S2, EIF3G, EIF3I, EIF4A1, EIF4A2, EIF4G2, EIF5, ELF1, ELOB, EMD, EML4, EMP3, ENO1, ENSA, EPC1, ERH, ERICH1, ERP29, ESD, ETF1, ETFA, ETFB, EVI2A, EVI2B, EVL, EZR, FAAP20, FAM133B, FAM174C, FAM177A1, FAU, FBXW5, FCER1G, FCGR3A, FCMR, FDPS, FERMT3, FGFBP2, FGR, FIBP, FIS1, FKBP11, FKBP1A, FKBP2, FKBP3, FKBP8, FLNA, FMNL1, FNTA, FOS, FOSL2, FTH1, FUNDC2, FXYD5, FYB1, G0S2, GABARAPL1, GABARAPL2, GADD45GIP1, GCC2, GDI2, GGNBP2, GHITM, GIMAP1, GIMAP2, GIMAP4, GIMAP5, GIMAP7, GLIPR1, GLIPR2, GLOD4, GLRX, GLUL, GMFG, GNAI2, GNAS, GNG5, GPCPD1, GPR65, GPSM3, GPX1, GPX4, GRN, GSDMD, GSPT1, GSTK1, GSTO1, GSTP1, GTF2A2, GTF2B, GTF2H5, GTF3A, GTF3C6, GUK1, GYPC, GZMA, GZMB, GZMH, GZMK, GZMM, H1-10, H2AJ, H2AZ1, H3-3A, H3-3B, HADHA, HCLS1, HCST, HDAC1, HDDC2, HERPUD1, HIF1A, HIGD2A, HIKESHI, HINT2, HLA-A, HLA-B, HLA-C, HLA-DPA1, HLA-E, HLA-F, HMGB2, HMGN1, HMGN3, HMOX2, HNRNPA0, HNRNPA1, HNRNPA2B1, HNRNPC, HNRNPF, HNRNPH3, HNRNPK, HNRNPM, HNRNPR, HNRNPU, HNRNPUL1, HOPX, HP1BP3, HSD17B10, HSP90AB1, HSP90B1, HSPA5, HSPA8, HSPB1, HSPD1, ICAM2, ICAM3, ID2, IDH2, IDH3G, IDI1, IDS, IER2, IER3IP1, IFI16, IFI27L2, IFI6, IFITM1, IFITM2, IFNGR1, IFT25, IKZF1, IL10RA, IL16, IL2RG, IL32, IL7R, IMP3, IRF1, IRF2BP2, IRF3, ISCA1, ISG15, ISG20, ITGAE, ITGB1, ITGB1BP1, ITGB2, ITGB7, ITM2B, JAK1, JAML, JMJD1C, JPT1, JUN, JUNB, JUND, KARS1, KGD4, KLF2, KLF3, KLHL24, KLRD1, KLRF1, KLRG1, KMT2E, KRAS, KRT10, KRTCAP2, KTN1, LAMTOR1, LAMTOR2, LAMTOR4, LAPTM4A, LAPTM5, LAT, LBH, LBR, LCK, LCP1, LCP2, LDHB, LEF1, LEPROTL1, LIMS1, LITAF, LMAN2, LPAR6, LRPAP1, LSM10, LSM2, LSM3, LSM4, LSM5, LSM6, LSM7, LSP1, LTA4H, LTB, LUC7L3, LY6E, LYPLA1, M6PR, MAD1L1, MAL, MANF, MAP1LC3B, MAP3K8, MAPK1, MAPK1IP1L, MAT2B, MATK, MBNL1, MDH1, MEAF6, METTL23, METTL26, MFNG, MGAT4A, MGST3, MICOS10, MICOS13, MIEN1, MIF, MOB1A, MPG, MPHOSPH8, MPLKIP, MRPL11, MRPL14, MRPL20, MRPL21, MRPL22, MRPL23, MRPL34, MRPL43, MRPL47, MRPL51, MRPL52, MRPL54, MRPS12, MRPS15, MRPS18C, MRPS21, MRPS33, MRPS34, MRPS6, MRPS7, MSN, MT-ATP6, MT-CO1, MT-CO2, MT-CYB, MT-ND3, MT-ND4, MT-ND5, MT1X, MTIF3, MTLN, MTPN, MYC, MYCBP2, MYDGF, MYH9, MYL12A, MYL12B, MYL6, MYO1F, MYO1G, N4BP2L2, NAA10, NAA38, NAAA, NACA, NAMPT, NCF1, NCOR1, NCR3, NDFIP1, NDUFA1, NDUFA10, NDUFA11, NDUFA12, NDUFA13, NDUFA2, NDUFA3, NDUFAB1, NDUFAF3, NDUFAF8, NDUFB1, NDUFB10, NDUFB11, NDUFB2, NDUFB3, NDUFB5, NDUFB7, NDUFB8, NDUFC2, NDUFS6, NDUFS7, NDUFS8, NDUFV1, NEDD8, NFATC3, NFKBIA, NHERF1, NHP2, NICOL1, NINJ1, NKG7, NKTR, NME3, NOP10, NOP53, NOP56, NOSIP, NR3C1, NR4A2, NSMCE1, NT5C, NUCB1, NUCB2, NUCLEOLIN, NUDC, NUDCD2, NUTF2, NXT1, OAZ1, OCIAD1, ODC1, ODF2L, OPTN, ORMDL1, ORMDL2, OS9, OSBPL8, OSER1, OST4, OSTC, OSTF1, PA2G4, PABPC1, PAK2, PARK7, PARP1, PAXX, PBXIP1, PCBP1, PCGF5, PCMT1, PDAP1, PDCD10, PDCD2, PDCD4, PDCD5, PDCD6, PDIA3, PDIA4, PDIA6, PDLIM2, PEBP1, PFDN2, PFN1, PGAM1, PGLS, PHB1, PHF1, PHPT1, PIK3IP1, PIK3R1, PIM1, PIN1, PIN4, PIP4K2A, PKM, PLAAT4, PLAC8, PLEK, PLEKHJ1, PLIN2, PMAIP1, PNISR, PNKD, POLD4, POLE4, POLR2E, POLR2F, POLR2G, POLR2J, POLR2J3, POLR2L, POLR3GL, POMP, PPA1, PPCS, PPDPF, PPIA, PPIB, PPM1G, PPP1CA, PPP1CB, PPP1R12A, PPP1R15A, PPP1R18, PPP2CA, PPP2R1A, PPP2R5C, PPP4C, PPT1, PRDX1, PRDX2, PRDX5, PRDX6, PRELID1, PRF1, PRKCB, PRMT1, PRMT2, PRPF40A, PRR13, PRRC2C, PSENEN, PSIP1, PSMA2, PSMA4, PSMA5, PSMA7, PSMB10, PSMB2, PSMB3, PSMB4, PSMB6, PSMB8, PSMB9, PSMC3, PSMC5, PSMC6, PSMD12, PSMD13, PSMD4, PSMD8, PSME1, PSME2, PTGER2, PTGES3, PTMA, PTP4A1, PTPN4, PTPN6, PTPN7, PTPRC, PTPRCAP, PUF60, PYCARD, PYHIN1, PYURF, RAB11A, RAB11B, RAB1A, RAB5IF, RAB7A, RAB8A, RABGGTB, RAC2, RAD23A, RALY, RAN, RANBP1, RAP1B, RASGRP2, RB1CC1, RBBP4, RBBP6, RBCK1, RBL2, RBM3, RBM39, RBM7, RBMS1, RBPJ, RBX1, RCSD1, REL, RER1, REX1BD, RGCC, RGS1, RGS19, RGS2, RHBDD2, RHOA, RHOC, RICTOR, RIOK3, RIPOR2, RNASEH2C, RNASET2, RNF114, RNF139, RNF145, RNF166, RNF167, RNF213, RNH1, RNMT, RO60, ROMO1, RPA2, RPL10, RPL11, RPL12, RPL13A, RPL14, RPL18, RPL18A, RPL21, RPL24, RPL26, RPL27, RPL27A, RPL28, RPL29, RPL3, RPL30, RPL31, RPL32, RPL34, RPL35, RPL35A, RPL37, RPL37A, RPL39, RPL4, RPL41, RPL5, RPL7, RPL8, RPL9, RPLP0, RPLP1, RPLP2, RPN2, RPS11, RPS12, RPS13, RPS14, RPS15A, RPS16, RPS18, RPS19, RPS2, RPS20, RPS23, RPS25, RPS26, RPS27, RPS27A, RPS27L, RPS28, RPS29, RPS3A, RPS4X, RPS4Y1, RPS6, RPS7, RPS9, RSBN1L, RSL24D1, RSRC2, RSRP1, RTF2, RUNX3, S100A10, S100A11, S100A4, S100A6, S1PR4, SAMD3, SAMD9, SAMHD1, SAMSN1, SAR1A, SARAF, SAT1, SBDS, SCP2, SDCBP, SDF2L1, SDF4, SDHAF2, SDHC, SDHD, SEC62, SELENOF, SELENOH, SELENOK, SELENOW, SELL, SELPLG, SEPTIN1, SEPTIN6, SEPTIN7, SEPTIN9, SERBP1, SERF2, SERINC1, SERPINB1, SERPINB6, SFT2D1, SFXN1, SH2D1A, SH3BGRL, SH3BGRL3, SH3KBP1, SHISA5, SHKBP1, SIGIRR, SKAP1, SKP1, SLA, SLBP, SLC2A3, SLC3A2, SLFN5, SMAP2, SMCHD1, SMDT1, SMIM7, SNAP23, SNRNP70, SNRPA1, SNRPD2, SNRPD3, SNRPE, SNX17, SNX3, SNX6, SOD1, SOD2, SON, SP110, SPAG7, SPCS1, SPCS2, SPG21, SPN, SPOCK2, SPON2, SQSTM1, SRGN, SRI, SRP14, SRP9, SRPK2, SRRM1, SRSF3, SRSF5, SRSF9, SSB, SSBP1, SSBP4, SSH2, SSNA1, SSR2, SSR3, SSR4, SSU72, STAT1, STAT4, STING1, STK10, STK17A, STK4, STMP1, STOM, STRAP, STUB1, STX8, SUCLG1, SUMO2, SUN2, SURF1, SYAP1, SYF2, SYNE2, SYTL1, SYTL3, TACC1, TADA3, TAGAP, TAGLN2, TALDO1, TAOK3, TAP1, TAPBP, TAX1BP1, TBC1D10C, TBCA, TBCB, TC2N, TCEA1, TCEAL8, TEX264, THOC2, THOC7, TIMM13, TIMM8B, TLE5, TLN1, TM2D1, TMBIM4, TMBIM6, TMC8, TMCO1, TMED9, TMEM126B, TMEM147, TMEM14B, TMEM160, TMEM167A, TMEM219, TMEM230, TMEM256, TMEM258, TMEM59, TMSB10, TMSB4X, TNFAIP3, TNFAIP8, TNFRSF14, TNFSF10, TNRC6B, TOMM22, TOMM5, TPI1, TPM4, TPR, TPRKB, TPST2, TPT1, TRA2B, TRABD, TRADD, TRAF3IP3, TRAPPC1, TRAPPC6A, TRAT1, TRIM22, TRIR, TRMT112, TSC22D3, TSC22D4, TSLIG1, TSPO, TSPYL2, TSTD1, TTC1, TTC14, TUBA1B, TUBA4A, TUBB, TUFM, TUT4, TWF2, TXK, TXN, TXN2, TXNIP, TYROBP, TZMP1, U2AF1, UBA52, UBB, UBC, UBE2B, UBE2D3, UBE2L6, UBL5, UCP2, UFC1, UGP2, UPF2, UPP1, UQCR10, UQCR11, UQCRC2, UQCRQ, USP16, USP3, UTRN, VAMP2, VAMP5, VAMP8, VASP, VBP1, VDAC3, VIM, VMA22, VPS28, VPS29, VPS35, VSIR, WAS, WASF2, WBP11, WDR1, WDR83OS, WTAP, XRCC5, XRN2, YBX1, YIPF4, YPEL5, YTHDC1, YWHAB, YWHAQ, ZAP70, ZC3H15, ZFP36, ZMYM2, ZNF331, ZNF350, ZNF428, ZNF791, ZNHIT1
